Paper: PMC4743414
Gene lists read by software from the paper's tables and supplementary files (Rummagene). Names were converted to human gene symbols, whatever the organism studied; row order is not kept.

Column: 12918_2016_258_MOESM2_ESM.xls-human-Unnamed_12
Genes (5): CREB1, HMGA1, IRF1, IRF7, TRIM63

Column: 12918_2016_258_MOESM3_ESM.xls-Sheet1-gene_id
Genes (64): ACBD5, ADSL, AMT, ANXA1, AP4S1, C2CD2, CAMK4, CD82, CDC42SE2, CIITA, CKS1B, CPED1, CYRIA, DCAKD, DCUN1D3, DERL1, ENC1, FGF7, FMN1, FNBP1, GK, GPR174, GPR84, GRB2, GSC, GSTK1, HERC5, HERPUD1, HKDC1, HLA-DQB2, HOPX, IER5, IRF8, KLHL29, LDLR, LEPROTL1, LRRN3, MKLN1, MYOF, NCOA6, PCSK7, PELI1, PGS1, PLEKHM1, PTPRJ, RBM38, RNF144A, RNF187, RNF214, SACM1L, SCIN, SHC1, SLAMF7, SLC3A2, SP1, SSBP2, TBL1XR1, TESPA1, TMEM131L, TNFAIP3, USP3, WASHC4, ZC3H4, ZNF710
